Paper: PMC10899210 (part 5 of 25)
Source: Rummagene, which extracts columns of genes from supplementary tables. Genes are given as human symbols even where the study used another organism, and not in the table's order.

Column: 41537_2024_439_MOESM2_ESM.xlsx-Supplementary_Data_File_S8-Unnamed_100
Genes (42): ARHGDIG, ARL1, ARL4C, ATRAID, BAIAP3, BOK, CCDC80, CCDC85B, CEND1, CHST9, CLIP3, DKK3, ETFBKMT, ETS2, FBXO2, GLIPR2, GRAP, HLA-C, HTR2A, IDS, KIAA0753, MAG, MCCC2, MFAP5, MGAT5, NDUFB9, NRN1, PALM3, PCDH7, PCGF1, PHLPP1, PIK3R2, PPAN, PTGFRN, RBBP5, SARAF, SHROOM2, SLC38A2, SLC9B2, YBX3, ZDHHC20, ZNF98

Column: 41537_2024_439_MOESM2_ESM.xlsx-Supplementary_Data_File_S8-Unnamed_101
Genes (43): A2M, ABCC4, AKR1B10, APBB2, BICDL1, BORCS6, CAPN15, CCK, CENPK, CKMT1B, CYP2A7, EMC1, ENC1, ENO2, FANCE, FFAR3, GDPD5, GK, GPM6A, HNF1A, IL1RAPL2, KIF5C, KIT, LY75, MICAL2, MOG, MYLK2, NENF, PCBP3, PCDHB10, PCDHB2, PHF14, PIK3R3, PREX1, PSAT1, PTN, REN, SCN1B, SLC38A1, TCEAL2, TCEAL7, TFAP2B, TFB1M

Column: 41537_2024_439_MOESM2_ESM.xlsx-Supplementary_Data_File_S8-Unnamed_102
Genes (46): ACBD5, ACP2, APOC1, ARGLU1, CAMK2B, CCDC85B, CCL20, CEND1, CHST12, CLEC2D, DIP2B, DLGAP1, DMKN, ECM1, ESS2, GABBR1, GPR149, GPRC5B, GPX4, GUCY1A2, ISOC2, ITGA7, KCNJ18, KDM5C, KIF1A, KIF5C, MIGA1, MRM3, MTRF1, NALCN, NEK2, NFATC4, NPTXR, NSMF, NUTM2D, PDZRN4, PHF21B, PLXNB1, PPP1R1B, PRR35, RERGL, SLCO5A1, ST3GAL4, SUSD6, SYT11, UPP2

Column: 41537_2024_439_MOESM2_ESM.xlsx-Supplementary_Data_File_S8-Unnamed_103
Genes (47): ARAP2, ASPSCR1, ATP11B, CACHD1, CCDC3, CEP19, CHD7, CMTM4, CYB5R3, DPH3, F10, GAPDHS, GSTT1, HOXB5, HR, HTR2C, IL17REL, JPH4, MAP1B, MAPK8IP1, MDM2, MFSD6, MMP15, MPST, NAP1L3, NCKAP5, NCS1, NDUFS8, NEFL, NSG2, OLIG1, OR52K1, OSBP2, PIK3R6, PTN, PYCR3, RYR2, SCN1B, SCRN1, SREBF1, SULT2A1, TAMM41, TBC1D30, TSPAN2, VSTM2L, ZFYVE16, ZNF883

Column: 41537_2024_439_MOESM2_ESM.xlsx-Supplementary_Data_File_S8-Unnamed_104
Genes (45): BABAM2, CACHD1, CD79B, CDC20B, CHRNA7, DDI2, DOK3, ELOB, FAIM2, FGFR3, FRZB, GLI2, GRAMD2B, HLA-A, INKA2, KCNK3, KLHL17, LDHD, LMNA, MACROD2, MAGI3, MAPK3, NAPB, NCDN, NCR3LG1, NDUFA3, NNAT, NXPE3, OLFM1, OR8S1, PACSIN1, PCNX1, PLS3, PPP1R1B, PPP6R3, PTN, SCRN1, SERPINB6, SLC19A3, SLIRP, SPATA46, SRSF10, TAC1, TMEM74B, TTC5

Column: 41537_2024_439_MOESM2_ESM.xlsx-Supplementary_Data_File_S8-Unnamed_105
Genes (40): ABHD4, ARPP21, BORCS8, BRINP3, CAMK2A, CCDC85B, COX7A2L, CPLX1, CRABP1, DPPA4, ERMN, FIS1, FREM2, GABBR1, GNGT2, HBA2, HK2, HLA-E, LAMC1, LRRIQ1, MACF1, NEU2, NF2, PBX2, PLD2, PLEKHG5, PTN, RLBP1, RMDN3, RNF8, SCD5, SCRN1, SPRY4, SYCE1L, TGFB1I1, THSD7A, TOP2A, UNC5B, VSTM2L, ZNF281

Column: 41537_2024_439_MOESM2_ESM.xlsx-Supplementary_Data_File_S8-Unnamed_106
Genes (42): BOD1L1, CLIP3, CLUH, DEPTOR, DPYSL5, ELN, FBXO2, GABBR1, GDPD5, GNG3, GOLGA2, IL1B, KIF5C, MGAT1, MINDY2, MPHOSPH6, NAA25, NDUFB10, PALM, PAQR6, PARD3B, PEG10, PRAG1, RBBP6, RUNDC3A, SLC17A7, SLC1A1, SPR, STIL, STXBP6, SULF2, SYNJ2, TAGLN3, TCEAL2, TK1, TMEM42, TMEM59, TOM1L1, TSHZ2, YAP1, ZNF143, ZNF148

Column: 41537_2024_439_MOESM2_ESM.xlsx-Supplementary_Data_File_S8-Unnamed_107
Genes (41): ALDH9A1, ATP6V1G2, BIN1, CEMP1, CRYAB, CSF2RB, DCAF12L2, DKK3, ELOB, ENTREP1, F11, FAM174B, FOXN4, GALNTL6, GOLGA3, HBB, HYOU1, ITM2C, KIZ, MAP1A, MAPK3, MYO1C, NDUFA2, PALM, PCSK1N, RAB36, RAB3A, RBM17, SLC51A, SLC5A11, SLFN12L, SQOR, STXBP1, THSD7A, TM6SF1, TOP2A, TUNAR, WDR45B, WDSUB1, ZBTB41, ZNF610

Column: 41537_2024_439_MOESM2_ESM.xlsx-Supplementary_Data_File_S8-Unnamed_108
Genes (44): ADARB2, ALOX5, ASIC2, COPS9, DCXR, DESI2, DLG4, DUSP2, DXO, ERBIN, FAIM2, FBRS, FBXL16, GET4, GRIK1, GRIPAP1, H2BC14, HES5, HIC1, HK2, HTRA1, KCNJ10, KLKB1, LHFPL4, MGAT4C, MTARC2, ORC1, PALM, POTEE, PRR21, RAP1GAP, RBM24, RUNDC3A, SLC17A8, SLC25A23, SPARCL1, SYCP1, SYT11, TAOK2, TGM3, TUBB4A, UBL4A, UQCRQ, ZNF772

Column: 41537_2024_439_MOESM2_ESM.xlsx-Supplementary_Data_File_S8-Unnamed_109
Genes (40): AGT, APOD, ARHGAP40, BBS12, BEX2, BICRAL, BLNK, CABP1, CEP128, CHRD, COL5A2, EFNA2, ENHO, ERBB4, FAIM2, GNPAT, HSPA1A, HSPB8, IGFBP3, KCNH2, KIF1A, LRIG1, LRRC36, MPRIP, MRPL34, NEIL3, OLFM1, PAK4, PMP2, PRKAR1B, PRSS8, PTPRJ, RICTOR, ROBO3, RPL27A, SLF2, TAB2, TRAPPC13, USP42, UTP15

Column: 41537_2024_439_MOESM2_ESM.xlsx-Supplementary_Data_File_S8-Unnamed_110
Genes (49): ADGRF1, ATP1B2, BAMBI, BEX2, C16orf89, C6orf52, CAMK2B, CENPB, CEP250, CLDN10, CLEC14A, CLK4, DLG4, DPYSL3, EME1, GAP43, GAS1, GCSAM, GJA1, HLA-C, HLA-DMA, KRT17, L3MBTL1, LAMB1, MLC1, MN1, MOSMO, NPR3, NPY, NUP88, PCP4, PIGF, PRDX5, RGS12, RPL27, RTN1, RTP5, SLC35A4, SST, TAB1, TACC3, TERF2, TOM1L1, TPPP3, TSKU, TSPAN10, VASH1, WDR20, ZNF709

Column: 41537_2024_439_MOESM2_ESM.xlsx-Supplementary_Data_File_S8-Unnamed_111
Genes (36): ADAMTS3, ANTXR2, APOC1, BCL11A, BEX2, BIN1, BRSK1, CENPA, CNP, EFHD1, ETNPPL, FGF11, GPM6B, GSTT1, HLA-DMB, HS3ST4, HSD17B13, KREMEN1, MAP1B, MAP1LC3B, MPRIP, P3H4, PANK4, PCNT, PKHD1, POTEF, PRSS35, PTH1R, SIGIRR, SYNPR, TF, THTPA, TOX2, UFL1, ZBED3, ZIC2

Column: 41537_2024_439_MOESM2_ESM.xlsx-Supplementary_Data_File_S8-Unnamed_112
Genes (41): ARHGDIG, ATG12, ATP12A, BCAS1, BCL2L15, C10orf95, CABP1, CHCHD2, CHN1, DHX8, DST, DTWD2, DUSP14, GLDC, GPR37, GPRC5B, GUCA1B, HTR1E, ITGA8, KIF1A, KLHDC3, LPXN, LRRC70, LY6H, MAPRE3, MATCAP1, NOS3, POLR2A, PPP1R1B, RPL10A, SCG5, SLC5A4, SLFN13, SNAP91, SPRY4, SYP, TMEM132E, UFL1, ZDHHC1, ZNF285, ZXDB

Column: 41537_2024_439_MOESM2_ESM.xlsx-Supplementary_Data_File_S8-Unnamed_113
Genes (44): ADGRF1, AKR1D1, ARHGDIG, ATP1A3, BAALC, CAAP1, CCL3, CNP, CRYM, CSNK2B, CYB5R4, DEF6, DEPTOR, DPH7, EEF2KMT, FABP7, GCNT4, GLIPR2, GOLGB1, GPM6A, HBG1, HSPA9, KCNRG, LENG9, LRRC73, MBD1, MRPS28, NIPSNAP2, NR1I3, NYNRIN, OPA1, PSD, RAB3IL1, SCD5, SLC1A3, SLC24A3, SPATA22, SREBF2, TOX2, TUBB4A, UQCC5, WASHC4, WDR43, ZNF287

Column: 41537_2024_439_MOESM2_ESM.xlsx-Supplementary_Data_File_S8-Unnamed_114
Genes (40): AGAP2, ARRDC3, ARSG, BEND3, BMP6, BPIFA2, CAPN3, CNTN4, CSF3R, DHX8, FKBP10, GRP, HADHA, LY6H, MAL, MDN1, MRPS18B, MUC17, NAP1L3, NCS1, NMI, NPTXR, NRXN2, NT5C3A, OR52K2, PCSK9, PRR5, PTPN5, RAPGEF4, ROBO1, RPL36A, SLC1A3, SLC39A4, SMIM43, SOSTDC1, TCF20, TUBB2A, TUBB4A, UBE2NL, ZNF554

Column: 41537_2024_439_MOESM2_ESM.xlsx-Supplementary_Data_File_S8-Unnamed_115
Genes (45): ADGRA3, AKR1C2, C17orf100, CA11, CAMTA1, CCNT1, CENPW, CEP104, CEP112, CEP43, CNTNAP4, COMMD1, DIRAS2, ENO2, ESCO2, EYA4, FGF1, FOXJ1, GABBR1, GEMIN2, HBB, ITGAX, MAP2, MTURN, NAP1L5, NDUFS2, NPPC, NUP58, PALM, PCDHB15, PRPS1L1, PRR35, RAB8A, RMDN1, SFRP4, SHISA8, SLC26A4, SRSF12, SULT4A1, TBXA2R, THAP10, THY1, UPK3A, WASHC3, ZFP69B

Column: 41537_2024_439_MOESM2_ESM.xlsx-Supplementary_Data_File_S8-Unnamed_116
Genes (40): ADAM11, AGO4, ANKRD53, ARHGAP4, ATP5MG, CEP76, COL1A1, CPLX2, CYCS, DLK2, E2F8, EVI2A, F2RL3, FEZ1, GAB3, HLA-C, HPCA, IQCF1, KCNT2, LPCAT4, LRRC72, MAPK8IP1, NFATC1, NKD2, NUPR1, PIDD1, RAB40B, RARB, RPS12, RPS17, RSL1D1, SARAF, SDK1, SESN1, SMIM11, SNCG, TANGO6, TCEAL2, TMEM130, ZNFX1

Column: 41537_2024_439_MOESM2_ESM.xlsx-Supplementary_Data_File_S8-Unnamed_117
Genes (45): ABCA2, ABCG2, ABRACL, ADGRL4, AS3MT, BEND4, BPIFB6, CADM4, CASQ1, CNIH2, CPLX1, CRP, CXCL14, DLG4, FFAR2, GALNT14, GNG11, GRM8, HLA-E, KIF2C, MACF1, MADCAM1, MFSD12, MICAL2, NFS1, PARK7, PCSK4, PDE1B, POLR1F, PRRT2, RAB3A, RASAL3, RNF175, SASH1, SERPINI1, SIGLEC11, SLC5A12, SMARCD3, SNX25, SRM, THNSL1, THY1, TMEM151B, TNFRSF14, TRAPPC12

Column: 41537_2024_439_MOESM2_ESM.xlsx-Supplementary_Data_File_S8-Unnamed_118
Genes (39): ACHE, ADORA1, AGT, ATP5PO, BEX2, CCDC85B, CNTNAP2, CRYAB, CTSA, DDN, DDX39B, EPM2A, ERBB4, GATM, HLA-DMB, HRH3, IQGAP3, MDGA1, MT1G, NF2, NRXN2, OBP2A, PACSIN1, PAQR6, PRKAR1B, PRR16, PRRC2C, QPRT, RAB36, SCML2, SHC2, SLC7A2, SPANXN3, SPTLC3, STIMATE, SYT11, UQCC3, VAV1, ZCCHC12

Column: 41537_2024_439_MOESM2_ESM.xlsx-Supplementary_Data_File_S8-Unnamed_119
Genes (42): ANGPT2, ATP1B2, BASP1, CAMKV, CDRT4, CEMP1, CORO1C, CSNK2B, DDN, DDX24, DDX3Y, DXO, FBXO2, GFRA2, GPC3, LAMB1, LHX9, LILRB1, MANSC1, MAP1A, NDRG4, NELFA, NEUROG3, PLD5, PLPP6, PTPRT, RACK1, RBX1, RESF1, RETREG3, RFPL2, SCCPDH, SELENOS, SEMA5B, SFTPC, SLC25A23, TAGAP, TLE1, TMEM14B, TTYH3, UBE2NL, ZBTB7B

Column: 41537_2024_439_MOESM2_ESM.xlsx-Supplementary_Data_File_S8-Unnamed_120
Genes (45): ADAP1, ARHGDIG, ATP6V1D, BCAN, BIN1, BTK, CD40, CER1, CHCHD2, CHRM3, CLIP3, CMSS1, DEFA5, DIMT1, DKK3, ELOB, FOXO3, GJA1, GPR55, H1-10, HDAC1, HLA-B, HSPA2, IGFBP5, KCNT2, LGI2, MARCOL, MEAK7, MEGF6, MINDY2, NYNRIN, PRPF31, PSMB1, RASAL2, SLC39A14, SPATC1L, TMEM200C, TMEM254, TPPP3, TRAPPC13, TRIM39, TXNDC2, UBE2C, VOPP1, ZNF670

Column: 41537_2024_439_MOESM2_ESM.xlsx-Supplementary_Data_File_S8-Unnamed_121
Genes (43): ADAM19, ADGRL3, ALDH1A1, AMPH, APOC2, BAALC, BCAN, BEX2, BIRC6, BUB1B, CD248, CEND1, CLIP3, CPLX1, DLG4, DPY19L4, FAM124B, GHR, GNL3, H2BC11, HNRNPK, KCNH2, KRTAP21-3, LCP1, MAG, MAPK8IP1, MRPL22, NPRL3, PLCE1, PTN, QRFPR, REEP2, RPL18, SH3GL2, SOX10, STXBP1, SYNC, TANGO6, TEAD3, TECTB, TIMP4, TMOD3, YAE1

Column: 41537_2024_439_MOESM2_ESM.xlsx-Supplementary_Data_File_S8-Unnamed_122
Genes (42): ADGRF3, AGO2, AIF1, ANO7, BCAN, BCR, BRSK1, CHRM2, COL14A1, EEF2KMT, EZH2, FAIM2, FUCA1, GNG3, GSK3B, HDAC4, IDS, IGSF9B, INA, JPH4, LRRC25, MAN1B1, MVB12A, NATD1, NOCT, PLPP6, PPP1R16A, PPP6R2, RAB40B, RNF112, SDF4, SPOCK2, SPRY4, SRP14, STIMATE, SYT11, TENM4, TENT5C, TMCC2, TMEM59L, TUBB2A, ZMYND19

Column: 41537_2024_439_MOESM2_ESM.xlsx-Supplementary_Data_File_S8-Unnamed_123
Genes (44): AGT, CADM3, CARD11, CARMIL1, CDH13, CDON, CEMP1, COL5A1, CRBN, CRYM, CSNK2B, DBR1, DLG4, ENKUR, FABP6, GAP43, GNS, GPALPP1, GRAMD2B, KANK1, KCNJ6, LFNG, MCEE, MINDY1, MOBP, NEURL1B, NRN1, OR1J1, PLA2G4B, PRXL2B, PTPA, PTPN21, RAB4B, SAMSN1, SCN10A, SELENOS, SMIM11, SORCS2, STX8, SYT11, TOM1, TROAP, ZNF787, ZYX

Column: 41537_2024_439_MOESM2_ESM.xlsx-Supplementary_Data_File_S8-Unnamed_124
Genes (40): ANKMY2, ANKRD18A, APOD, ARHGEF2, ATP5PF, CALB2, COL1A2, DDX47, DNER, ENC1, ENO2, FYB1, HEG1, HLA-E, HS3ST4, KCNK2, KIF5C, LAMP3, LAMP5, MEMO1, MIMS1, MYBPH, NKX6-2, NR1H4, NUMA1, PCOLCE, PROSER2, PRRT2, PSAT1, RACGAP1, RGS5, RNPC3, SCUBE1, STAG3, TAGLN3, TBX5, THBS2, TRMT10B, ZIC1, ZNF628

Column: 41537_2024_439_MOESM2_ESM.xlsx-Supplementary_Data_File_S8-Unnamed_125
Genes (38): A2ML1, AP3D1, ATP5F1C, BORCS8-MEF2B, CADM3, CADM4, CEP57L1, CERK, COL1A1, CYP26C1, E2F8, FAM171A1, FEZ1, GPR162, GRIN1, H1-10, HLA-C, IDS, L3MBTL4, MAK, MAP1B, NDUFB6, NT5C3A, NYNRIN, PTPRC, RAB3A, RIPK1, SEMA3E, SLC35F4, SNRNP35, SNX25, SP1, SYT11, TRIM77, TRMT10C, TTYH1, XXYLT1, ZDHHC19

Column: 41537_2024_439_MOESM2_ESM.xlsx-Supplementary_Data_File_S8-Unnamed_126
Genes (35): ABCB6, ACOX3, AMBRA1, AP2A2, ARRDC1, ASIC2, ATP1A3, COL3A1, CSF1R, FBH1, FGF2, GABRA6, GALC, GRAMD2B, HSPA1L, JPH4, KCNA1, L1CAM, LPAR1, LRATD1, MAP6D1, MIMS1, MOBP, MTERF4, PABPC4, PACSIN3, PLXNB2, PTS, RERG, RGS4, RTN1, SNRNP25, SPP1, TEAD2, TMEM160

Column: 41537_2024_439_MOESM2_ESM.xlsx-Supplementary_Data_File_S8-Unnamed_127
Genes (45): AFAP1L2, APOD, ASS1, ATP2C2, ATP6V1G2, BEX2, BORCS8-MEF2B, BRSK1, COL4A1, COPRS, DNASE2B, EEF2KMT, FAM107A, FAM13C, GCOM1, HBA2, HK1, ITGB2, KIAA1217, LRRC10B, M6PR, MAP1B, MAPK8, MFAP4, MRPS33, NUP107, OR52A1, PACSIN1, PENK, PEX10, PTBP3, RASSF9, SCAMP5, SEZ6, SH3PXD2A, SPP1, STIMATE, STX18, TEX30, TINAGL1, TM4SF1, TMEM259, TOM1L1, VAT1L, ZMAT5

Column: 41537_2024_439_MOESM2_ESM.xlsx-Supplementary_Data_File_S8-Unnamed_128
Genes (38): AQP4, BASP1, CADM4, CAND2, CFAP73, CXCL14, DLG4, FAM174B, FGF1, FLOT2, FZD4, GAS2L3, GINS4, GPRC5B, ITFG1, JPH4, KDM3B, KLK7, LEPR, LIPE, NID1, POMK, PPA2, PPP1R1B, PPP1R9A, PRCP, RASL11B, RMDN1, SLC3A2, SMAD7, SNCG, SPIC, SUPT20H, SYK, TCEAL7, TOX2, TSPAN2, UBE2D3

Column: 41537_2024_439_MOESM2_ESM.xlsx-Supplementary_Data_File_S8-Unnamed_129
Genes (45): AHRR, ARHGEF11, BLOC1S5, C12orf43, CAPN15, CTPS1, DNM1, EHMT1, EXPH5, FGF1, FIBIN, GABARAPL2, GCOM1, GLRB, GNG3, GSKIP, HPCAL4, INA, JPH4, LMO7, MYO18A, NACAD, NEFM, NHP2, NID2, NUPR1, NXPE3, OGFOD3, PDGFB, PDZRN4, PIK3R1, PSMA4, RELN, RTL8C, SCG5, SELPLG, SLC44A5, SLFN12L, SST, SYT11, TAGLN3, TMEM106C, TRIM56, TUBB2B, VIRMA

Column: 41537_2024_439_MOESM2_ESM.xlsx-Supplementary_Data_File_S8-Unnamed_130
Genes (43): ALYREF, ANKRD40, APOC1, BCAN, CLEC14A, CLEC2D, COG5, CXXC1, DHX33, ELOB, FAIM2, FCGR2A, FN1, GNG3, HFM1, HMGCR, LARP1, LRATD1, LYLDT1, MAPRE3, MARCKS, MESP1, MPDZ, NCAPD3, OLFM2, PACSIN1, PHKG2, PLXNC1, PNMA8B, PPP2R3A, PSAT1, PTPN11, RMDN1, SH3D19, SKP1, SLC12A2, SYNE4, TCEAL2, TDRP, TLE4, TPPP, USB1, YWHAH

Column: 41537_2024_439_MOESM2_ESM.xlsx-Supplementary_Data_File_S8-Unnamed_131
Genes (38): ADARB2, AGO2, AGT, ANKRD12, BAALC, CADM4, COL9A2, CSAD, FGFR3, FOXP2, FUS, GABBR1, GGA3, HMOX1, HSPA9, KDR, KIF1A, KIF5C, LRRC47, METTL23, MIMS1, MTCL1, NELFA, NPR1, NWD2, PDZD11, PLEKHG7, RAB3A, SLC6A13, STAT1, SYT11, TCEAL2, TEPSIN, TMEM80, TNC, UBE2NL, ZFP1, ZNF555

Column: 41537_2024_439_MOESM2_ESM.xlsx-Supplementary_Data_File_S8-Unnamed_132
Genes (44): ABI3, ACSS3, ADGRA3, BAALC, BCAN, BECN2, CDH6, CEBPG, DNAAF5, EBF4, ELFN1, FBXL7, GAD2, HSH2D, HSPA1B, HSPB2, IDNK, IGFBP4, KLF12, MAPK8IP1, MAPK8IP2, MATCAP1, MEDAG, MRPS35, NAP1L3, PARL, PEX12, PHYHIP, PPP1R14A, REEP2, RMDN3, RXFP1, S100A9, SDCBP2, SLAMF1, SRSF5, STX2, SYNPO, TAC1, THNSL1, TPPP, UBE2O, VPS4A, WDR73

Column: 41537_2024_439_MOESM2_ESM.xlsx-Supplementary_Data_File_S8-Unnamed_133
Genes (43): ACAD10, AMIGO3, ARHGEF33, CAND2, CCDC8, CCDC85B, CLIP3, CNNM2, CPAMD8, CTPS1, CTXN1, DLC1, EIF2S1, FAT2, FBN3, HEG1, HLA-A, HLA-B, HSPB8, LDAH, LIN7B, MAP2, MAPK3, MDFI, MRPL40, NSG2, OBSCN, P3H1, PGAM2, PTHLH, RAB6B, RAI14, SEMA3G, SNRPB, SSR1, STS, SUPT20H, TDP2, THNSL1, TNFRSF1B, TUBB2A, UBAC2, ZBTB4

Column: 41537_2024_439_MOESM2_ESM.xlsx-Supplementary_Data_File_S8-Unnamed_134
Genes (43): ADAP2, ADRA2C, ARHGAP4, BEX2, CADM4, CAMKV, CEBPE, CHRD, CNIH2, DLG4, DNM1, FHOD3, FRAS1, GPRC5B, GRB2, HBZ, HPCA, LONRF2, MAOB, MMP2, MUC22, NR1I3, NUP58, OSBPL2, RAB26, RAPGEF5, RARB, ROBO2, RPL10L, RPL36AL, SHISA4, SLC32A1, SORD, SPATA33, STIMATE, SYDE1, TM9SF4, TMEM102, TRAFD1, UBR1, WDR75, ZFP69B, ZNF528

Column: 41537_2024_439_MOESM2_ESM.xlsx-Supplementary_Data_File_S8-Unnamed_135
Genes (41): AGO1, ALDH7A1, ASPHD1, BBS2, CCDC144A, CERS1, CFAP126, CNIH2, COLGALT1, DDX24, DLG4, EGLN2, FAM110A, FAT4, GNG3, GPR161, HCAR2, HES5, HLA-C, HOXD3, INPP4B, ITSN1, JUN, KIF5C, LAMB1, MAP1B, MIA2, MRPL10, MYO1F, NDC1, NGEF, NOMO1, PARM1, PDLIM1, PTPN5, R3HCC1L, RTCB, SCD5, SPATA2L, STX1A, UGDH

Column: 41537_2024_439_MOESM2_ESM.xlsx-Supplementary_Data_File_S8-Unnamed_136
Genes (42): ADORA2B, AGO3, AP4B1, CDYL2, CLSTN2, DAB2IP, DYNC1H1, ERBB2, GCFC2, GGT5, HCN2, HLA-DMB, HLA-DRA, IL10RB, KCNJ11, LOXL2, LRRC15, MAPRE3, MRPL17, NAT14, NME5, NPY, NRN1, OLFM2, OLFML3, PCDH18, PDK4, PRKCA, PTN, PTPN6, RB1, REM2, RNF208, SLC6A1, SLC6A11, SPOCK2, SYN1, SYP, TCL1B, TMEM151B, TPRG1L, ZNF829

Column: 41537_2024_439_MOESM2_ESM.xlsx-Supplementary_Data_File_S8-Unnamed_137
Genes (38): ADAMTS9, AGO4, AR, ATOX1, CLIP4, COL26A1, DXO, FEZ1, GPM6A, GSTM1, HERC2, HS3ST5, HSD17B8, LIMS2, MAL, MAP2, MDGA2, MLF1, NR1I3, NRN1, PACRG, PLEKHN1, PSMG2, SASS6, SHTN1, SLC35G2, SOX8, SYN1, TFF3, THY1, TMEM158, TMEM81, TPD52L1, TPM4, TTYH1, USP10, VSNL1, WAS

Column: 41537_2024_439_MOESM2_ESM.xlsx-Supplementary_Data_File_S8-Unnamed_138
Genes (42): AGAP2, AJM1, ASXL1, C1orf56, CALB2, CD36, CLSPN, CREBBP, CRYAB, CTSV, DERL2, DMKN, DPP10, ERO1A, GTF2E1, H2BC1, HID1, HLA-B, KCTD17, MCF2L2, MLC1, NATD1, NEB, OLIG1, OR2M7, PALM, PPP1R18, RACK1, RBBP6, REEP2, RUNX1, SAMD5, SLC35F2, SPTAN1, SV2C, TMC5, TMEM144, TRAPPC2L, TUBB2B, TUBB3, XXYLT1, ZNF610

Column: 41537_2024_439_MOESM2_ESM.xlsx-Supplementary_Data_File_S8-Unnamed_139
Genes (46): ARPP21, AS3MT, CACHD1, CADM3, COL5A2, DHX36, DNA2, ENHO, EPB41L4B, EPS8L2, FBXO45, FOXF2, GPR183, GRIN1, HDIP1, HIVEP1, HLA-DMA, HSPA12A, ITGA7, LDAH, MAL, MAP1B, MMRN1, MRC2, NPY1R, NT5DC3, PACRG, PCIF1, PGAM2, PMP2, PRR14L, PSMD4, SCAF4, SCG5, SLC15A2, SLC39A2, SPARCL1, ST3GAL4, SYT1, THBS4, TTC9B, TTYH1, VDR, VIRMA, ZNF18, ZNF804B

Column: 41537_2024_439_MOESM2_ESM.xlsx-Supplementary_Data_File_S8-Unnamed_140
Genes (42): BEX2, C11orf52, CHTF18, CREB3, DCST2, DUSP2, EP300, EZR, FGFR3, FOXK1, FREM1, GJA1, GRIN2C, HEY2, KCTD9, LGI3, MAPRE3, MSANTD1, MSR1, NEFM, NGRN, NR1I3, NT5C3A, OLFML3, PCNX1, PCNX2, PLXNA4, PNRC2, PSAT1, RGS12, RHOBTB1, SCHIP1, SCO1, SNU13, SPPL2C, SRGAP3, TCEAL2, VSIG8, WFS1, WNT11, ZMYM3, ZNF556

Column: 41537_2024_439_MOESM2_ESM.xlsx-Supplementary_Data_File_S8-Unnamed_141
Genes (41): AMY2B, ATP5PD, BCL3, C10orf95, CAAP1, CALY, CCL23, CDK11A, CIB3, COPS6, COX19, DLG4, DNER, EPB41L4B, GAP43, GPD1, GUCD1, HIVEP3, NAPB, PADI2, PLEK2, PODXL2, POSTN, PSMD1, PSPH, PYDC2, RBFOX3, RNF20, RPP25, SECTM1, SLF1, SLIT3, SMAD3, SYN3, SYT11, TMEM130, TRIR, TSPAN2, URI1, VSIG4, ZNF681

Column: 41537_2024_439_MOESM2_ESM.xlsx-Supplementary_Data_File_S8-Unnamed_142
Genes (40): C8orf34, CALY, CHRNA4, CNDP1, CPOX, CSNK2B, DEPTOR, DXO, GJC1, GLG1, GLI3, GLT8D1, GPT, H2AC15, HBM, HIF1A, INKA2, JUN, MAP3K8, MPDZ, NEFM, NGEF, NRG1, NSD2, OR2AE1, PLEC, PSAT1, RASGRP4, REEP2, RPS21, SETBP1, SLC35F2, SMIM11, SSU72, STN1, TCEAL2, TF, TTI1, TTYH1, TUBB2A

Column: 41537_2024_439_MOESM2_ESM.xlsx-Supplementary_Data_File_S8-Unnamed_143
Genes (42): ADAM15, BAALC, BASP1, BPIFC, C1QTNF1, CALR3, CAPN5, CELSR2, CHRAC1, COX17, CRYAB, CYP2A6, ERBB4, FAM117B, FAM174B, FEZ1, FRAS1, GREM2, IGF1, IMP3, KCNJ14, KCTD17, MAP1A, MAPK12, MAPRE3, MAU2, MESD, MOG, NDP, NECTIN3, NRN1, NTPCR, OR1N1, OSBPL6, PRKD1, REEP2, RFC1, SLC7A3, TCF23, TMPRSS3, TNRC6A, TUBB2A

Column: 41537_2024_439_MOESM2_ESM.xlsx-Supplementary_Data_File_S8-Unnamed_144
Genes (41): AGAP2, ARMC8, ATP6V1G2, BAALC, BIN1, BRICD5, CHIC2, COPS5, EFS, ESS2, FCGRT, FES, FZD4, HSPA6, KIF5A, LAMB1, LIPE, MAP2, MLC1, MRPL21, NDRG2, NEUROD1, NSMF, PCP4L1, PLXNB2, PTPRJ, PYCR3, RASGRP3, RPTOR, SEC14L4, SEMA3E, SLC35F6, SORBS2, SOX15, SSC5D, SV2A, SYN1, TCEAL2, TEAD2, URI1, YJEFN3

Column: 41537_2024_439_MOESM2_ESM.xlsx-Supplementary_Data_File_S8-Unnamed_145
Genes (44): ADAMTS1, AGAP2, ALDH7A1, AMY2B, APPL2, ATP1A3, BAALC, C1orf226, CAAP1, CLEC2B, CRLS1, EIF3K, FGFR2, FXYD7, GALNT14, GALNTL6, GPR161, HIBCH, IRF3, KLRG1, LPAR1, MAPRE3, MYADML2, PALD1, PAQR7, PERM1, PLPP6, POLR2A, RYR2, S100A9, SLC8A2, SPATA33, SYT11, TCEAL7, TGFBR1, TPPP, UBE2I, UNC5B, USO1, YIPF1, YTHDF2, ZFHX4, ZNF528, ZNF77

Column: 41537_2024_439_MOESM2_ESM.xlsx-Supplementary_Data_File_S8-Unnamed_146
Genes (44): ARHGEF40, ATP5F1A, ATXN2, BAALC, BATF, BCAS4, BLCAP, CABLES2, CDKN2AIP, CELF1, COQ9, CPD, CPM, DAW1, DCAF1, DDX24, EDRF1, EGFR, ETNPPL, H2BC11, HNRNPH2, KCNA3, KCTD16, LIPI, MAP1A, NME5, NPTXR, NSMF, OASL, OLFM2, OR13C2, OVGP1, PKLR, PSMB6, RAI14, SEMA3G, STMN2, TALDO1, TCEAL2, TMEM35B, TOM1L1, TPPP, TSPAN2, TSPAN9

Column: 41537_2024_439_MOESM2_ESM.xlsx-Supplementary_Data_File_S8-Unnamed_147
Genes (44): ADIG, ADORA2A, ALKBH1, B4GALT5, BEX2, C13orf42, CA2, CDH6, CRABP2, CSNK2A2, CSNK2B, DIXDC1, DMTN, ECSCR, EPCAM, FAM241A, FUBP3, GABBR1, HSD17B8, JUND, KLHL13, MAP1A, MAPRE3, MRPL36, NEFM, NNAT, NPY1R, NWD2, PPM1J, PRAG1, PRDX2, RHOJ, SCG2, SCG5, SLC6A1, SNX27, SSX2B, STXBP1, TMSB15B, TPPP2, TXNDC8, UBE2S, YAP1, ZNF502

Column: 41537_2024_439_MOESM2_ESM.xlsx-Supplementary_Data_File_S8-Unnamed_148
Genes (46): ALG3, ANK3, AP2B1, AQP4, C1orf56, C3AR1, CELA1, CLEC14A, CLSTN2, CRYAB, DIRAS2, DNMT3B, EEF1AKMT2, F2R, FBLIM1, GASK1B, HBA2, HPCA, HYKK, KCTD2, MEAK7, MED11, NID1, NOP58, NPTXR, NR1I3, NSG2, PDLIM3, PIANP, PPIE, PTH1R, PTPN21, PTPRM, RAB36, RAMP3, RAPGEF4, SELENOM, SLC38A6, SMAD9, SMIM29, SPOCK2, SS18, STOML2, TANGO2, TLE6, TNFSF8

Column: 41537_2024_439_MOESM2_ESM.xlsx-Supplementary_Data_File_S8-Unnamed_149
Genes (40): ACTN4, AFAP1L2, ANKRA2, ARHGAP8, ASB13, B3GAT1, BORCS8-MEF2B, COG2, CSNK2B, CYP2B6, DTYMK, ELANE, FBXO2, FGF13, GLCCI1, HAX1, HPCAL4, KIF2C, KIF5A, LYST, MCC, MCTP2, NAPEPLD, NSG2, OPALIN, PACSIN1, PAM16, PPP1R16B, PRR14, PRRT2, RAB6B, RBBP8NL, ROCK1, RTN1, SDK1, SLC12A2, SNX25, TCEAL2, TGFA, TMEM41B

Column: 41537_2024_439_MOESM2_ESM.xlsx-Supplementary_Data_File_S8-Unnamed_150
Genes (43): ADGRV1, ALK, ARHGEF40, ASAP3, ASF1B, BAALC, C1QTNF1, CDCA8, CLIP1, CPNE7, EGLN3, FGF1, FIZ1, GPD1, GRAMD1C, GRIN1, HCN2, JPH4, MECOM, MEP1A, MRPS7, MYH9, NATD1, NTNG2, PCDH7, PCDHGB7, PIM3, PSAT1, PTN, RRP8, RUMY2, SCG2, SLC39A12, SLC8A2, SMIM12, SPOCK1, STX1B, SYN1, TNFRSF14, TTF2, USP34, YPEL5, ZNF668

Column: 41537_2024_439_MOESM2_ESM.xlsx-Supplementary_Data_File_S8-Unnamed_151
Genes (41): ABCA1, ADRA1A, AQP4, ATOSA, ATP1A2, BGN, C1orf226, CAMK2A, DCLRE1B, DNM1, ETNK2, FABP3, FAN1, FXYD4, GDF7, HDAC4, HES4, HS3ST4, IL17F, KIAA0513, MAPK8IP1, MRPS11, NMRK2, NOL9, NSF, PDE4DIP, PDF, PLAAT4, PNMT, PTPRN, RGS5, RIC8B, RIMS3, RNF112, SPINK1, STN1, SULT1E1, SYT1, TLE2, WASHC4, ZNF667

Column: 41537_2024_439_MOESM2_ESM.xlsx-Supplementary_Data_File_S8-Unnamed_152
Genes (41): ARHGDIG, BHLHE41, BRD2, CLIP3, CRTAC1, EMX1, ERC2, EZR, GAS7, GATD1, GGT5, GREM2, INO80, JPH4, KAT2B, LAMC3, LARGE1, LY6H, MAP1A, ME1, MGAT4C, NGEF, NLRC4, PACSIN1, PBX2, PCDHGB4, PDE11A, PNMT, RGCC, RNLS, RTN1, SARAF, SCG3, SLC26A2, SLC35G6, SLC6A1, SPOCK2, TEPSIN, TRAM1L1, TSC1, UBB

Column: 41537_2024_439_MOESM2_ESM.xlsx-Supplementary_Data_File_S8-Unnamed_153
Genes (39): AIRIM, ARHGDIG, BAALC, CA2, CCSER2, CLSTN3, CPNE9, CRPPA, DAAM2, ECE1, ELN, EMSY, ERLIN1, ERMN, FERMT2, GPR55, GRIP1, HBA1, IGSF1, KDM2B, MPDZ, MYSM1, NATD1, PCDHGB2, PCNX1, PHF21B, PMP2, PNKP, PPP1R3C, RAB26, RFTN1, RIOX1, RTP5, SEH1L, SHISA4, SLC25A11, STMN2, TAGLN3, TPPP

Column: 41537_2024_439_MOESM2_ESM.xlsx-Supplementary_Data_File_S8-Unnamed_154
Genes (42): AJUBA, ARHGEF40, ATOSB, BUD23, C1QTNF3, C3orf52, CEP97, CYP2B6, ENPP4, FEZ1, FSCN1, FZR1, GALNT16, GLDC, GNG3, GPR146, HABP2, HECW1, KCNMA1, MAP2, NDN, NPTXR, OLFM2, PCDHGA3, PDGFRB, PHYHIPL, PRKD1, PSAT1, PTPN12, PTPRT, RHOBTB3, RIPOR2, RMDN1, RNF13, SBSN, SCG5, SEMA6D, SV2A, SYNE3, TCEAL2, TCF24, TMEM9

Column: 41537_2024_439_MOESM2_ESM.xlsx-Supplementary_Data_File_S8-Unnamed_155
Genes (41): AMPD3, ANKHD1, ATP6V1G2, BIN1, BRSK1, CAAP1, CACHD1, CALY, CYP27A1, DACH1, DNTTIP1, GCLC, IL32, KCNJ14, LIG4, LOXL1, LTN1, MAGI3, MDGA1, MGP, MLLT1, MT1M, MTUS1, MYOF, PAQR3, PCYT1A, PDZRN4, PEG3, PIP5K1B, PLAC9, PPP1CA, RFLNA, RLBP1, SLC33A2, SOX4, STXBP1, TOX3, TP53BP2, TTC9B, YAE1, ZNF524

Column: 41537_2024_439_MOESM2_ESM.xlsx-Supplementary_Data_File_S8-Unnamed_156
Genes (42): ACSL5, ANAPC1, ASS1, BICRA, C6orf132, CCDC8, CLEC3B, CRABP2, CRLF1, DCST1, DDX24, EEF1A1, FAM149A, HLA-B, ISG15, LRRC3, MALSU1, MYO16, NAPRT, OR1N2, PCDHGA8, POTEF, PPP1R1A, PSMC3, RAMP1, RNF113B, RSPO3, SERPINI1, SLC27A5, SPIDR, SPOCK3, STMN2, SV2A, THEMIS, THY1, TIAM1, TMOD4, TXNIP, UBE2D2, UBE2NL, VGF, WDFY3

Column: 41537_2024_439_MOESM2_ESM.xlsx-Supplementary_Data_File_S8-Unnamed_157
Genes (40): ASPNAT, BCAN, CADPS, CDK18, CNTN5, COL9A1, COXFA4L2, CRPPA, CSNK2B, EPHB3, ETFBKMT, GK, GUCY1A2, HCN2, HPCAL4, HTR2B, KCTD2, LRCH2, LTO1, MALSU1, MAPRE3, ME1, MEP1A, NAA30, NUDT18, PCDHGA2, PDIA2, PPP2R3A, PSMA3, RTCB, SENP6, SF3B6, SHFL, SYT11, TEX30, TGFB2, TRIM64B, TSPAN9, TUBGCP4, YWHAH

Column: 41537_2024_439_MOESM2_ESM.xlsx-Supplementary_Data_File_S8-Unnamed_158
Genes (39): AGT, AIF1L, BORCS8-MEF2B, CCBE1, CDC26, CHDH, CLEC14A, CRPPA, CRYZ, ETNPPL, GPR156, HNRNPA1L2, LYL1, M6PR, MAPRE3, NNAT, PCK1, PDLIM2, PLEKHG5, PM20D2, PRKD1, PRRT2, PRXL2B, RASA1, RDH10, RGS11, RHPN1, SDE2, SGCZ, SLC6A1, SNORC, SNX14, STK26, STN1, SV2A, TEFM, TUBB2B, UFSP1, ZBTB47

Column: 41537_2024_439_MOESM2_ESM.xlsx-Supplementary_Data_File_S8-Unnamed_159
Genes (36): ABCF2, ACP5, AGPAT5, AGT, ASPHD1, ATP1A3, CDC7, CHMP3, CLSTN3, COTL1, DDX24, GPRC5B, H2AC8, HCN2, HIPK1, IQGAP1, KLF2, LEMD3, LGR4, ME1, MIX23, OLIG1, P3H4, PAIP2B, PAQR3, PCSK1N, PMS2, PRELID2, RIOX1, SCAMP5, SCG3, TCIM, TRAPPC12, TRAPPC3L, TSPAN2, ZNF865

Column: 41537_2024_439_MOESM2_ESM.xlsx-Supplementary_Data_File_S8-Unnamed_160
Genes (36): ADCK1, AGRN, ANGPTL2, ASPNAT, C1orf226, CELF2, CLIP3, DEFA3, DNM1, ERMN, FAM222B, FAT1, GABBR1, HLA-DPB1, HSPE1, ITGB1, KIAA0232, KIN, MKRN3, MT1G, MTUS1, NFKBIA, PARVA, PCDHB14, PPP1R1B, PPT2, SAYSD1, SLC6A1, SPACA9, SPP1, SRRM3, SYN2, THY1, TMEM125, TMEM158, TVP23A

Column: 41537_2024_439_MOESM2_ESM.xlsx-Supplementary_Data_File_S8-Unnamed_161
Genes (43): ADCY9, ANXA8L1, ARID5A, BICDL1, CENPI, CFAP119, CLYBL, CMTR1, CNIH2, CRYAB, CSNK2B, DCPH1, DHTKD1, FBXO2, GALNT11, GPER1, GRAMD2B, KIAA0513, KIF18A, KLHDC9, KRT10, LYPD5, MAP3K4, MAPRE3, MINDY2, MLEC, NEDD4, NYAP2, PIPOX, PPP2R3A, RIDA, RND2, RPLP2, SLC1A3, SST, TEX30, TMEM130, TPPP, TRAPPC13, TRPA1, TTYH2, VAPA, XPO7

Column: 41537_2024_439_MOESM2_ESM.xlsx-Supplementary_Data_File_S8-Unnamed_162
Genes (41): AFAP1L2, AP1G2, APOC1, ARHGDIG, BCAS1, BORCS8-MEF2B, BSG, C1QTNF9B, CACNA1G, CALHM3, CAT, CDON, CFAP73, CLIP2, DNAJB11, EEF1AKMT2, EXOC6, GRAMD2A, GRIN1, HOXC6, KCNC2, KLF12, KPNA2, MAPK8IP2, MCUR1, MT1G, MTOR, NCS1, PACSIN1, PCDHB14, RECQL4, SCG5, SHROOM2, SLC44A5, SPOCK2, STN1, STX1A, TCF7, TMEM125, TMEM130, ZNF646

Column: 41537_2024_439_MOESM2_ESM.xlsx-Supplementary_Data_File_S8-Unnamed_163
Genes (36): ASAP3, CADM3, CDK6, CDKN1A, COG8, COXFA4, DAB2IP, DNER, EIF2A, EXOC6B, FGF13, FGFR3, FKBP10, GAR1, GNA12, HRC, KDM5D, MAB21L1, MLC1, MT1HL1, NSG2, NTSR2, OR1L8, OR52A5, RAMP1, REEP2, RNF19B, SEZ6L2, SOWAHA, SULF1, THNSL1, TSPOAP1, VPS26B, YAE1, ZNF784, ZNF883

Column: 41537_2024_439_MOESM2_ESM.xlsx-Supplementary_Data_File_S8-Unnamed_164
Genes (42): ADCY6, ARNT2, BMERB1, CAMKV, CCDC77, CFL2, CTAG2, DDR1, DUS2, EFNA2, EPHB6, FABP3, FLCN, GNG3, GPT2, GREM2, GSK3B, HLA-A, INPP5A, KCNK3, KCTD11, KIT, LDOC1, LLPH, LRRK2, MAP2, MAPK8IP2, MCCC1, MMP28, PDZRN4, PNPLA2, SLC22A6, SRRM3, TOM1L1, TTC9B, UHRF2, USP2, UVRAG, ZBTB40, ZFP28, ZNF578, ZNF724

Column: 41537_2024_439_MOESM2_ESM.xlsx-Supplementary_Data_File_S8-Unnamed_165
Genes (35): ABCA2, AMACR, ARHGDIG, CARD16, CDC7, CEP192, DNAJC13, HBQ1, HLA-C, LZTS3, MALSU1, MAP7, MAPKAPK5, MCM10, MYO1C, NEK6, NKX6-2, OR52K1, PARD3, PFDN2, PNMA2, PRELID2, RAB6B, RSPO4, SFR1, SLC6A1, SLC7A9, SNURF, TECPR1, TMEM200A, TPPP, TTC9B, TTYH1, TVP23A, ZKSCAN8

Column: 41537_2024_439_MOESM2_ESM.xlsx-Supplementary_Data_File_S8-Unnamed_166
Genes (39): ADARB2, APOM, ARFGEF1, BCAM, CNN3, CREB3L1, ERP29, ETFBKMT, EYA1, GAPDHS, GDA, GPR162, GUCY1A1, HBB, HLA-A, HLA-C, HSPA2, IFNGR2, IGFBP6, IGFBP7, LRRC14, NDC80, NRSN2, OBSL1, PPP2R2C, RBFOX1, RTN1, SELENOM, SPOCK2, STRIP2, STXBP1, SYNPO2L, TRIP4, VIM, VPS50, VSIR, ZNF385A, ZNF580, ZSWIM7

Column: 41537_2024_439_MOESM2_ESM.xlsx-Supplementary_Data_File_S8-Unnamed_167
Genes (42): ACKR2, ADGRD1, AGAP2, ANKRD30BL, BLM, BORCS8, BRK1, CNTFR, CRACR2B, DARS1, DDX24, GAD2, H2AC15, HCAR3, HEG1, HPCAL4, ID1, KIF1B, MAP1LC3C, MBP, NAPB, NSMF, OR1Q1, OTX1, PCNX1, PDYN, PEX10, PLEKHO2, PRSS23, PTPN13, REEP2, RIDA, SAYSD1, SECISBP2, SHTN1, SLC12A5, SLC13A5, TFF2, TMEM125, UBE2C, UNK, ZBTB41

Column: 41537_2024_439_MOESM2_ESM.xlsx-Supplementary_Data_File_S8-Unnamed_168
Genes (35): ADAM15, ASPHD1, ATG14, BRD7, CAMK2A, CMTM6, COL9A2, EPB41L5, FANCF, GOLGA8A, GRIN1, GRIP1, ID3, IL17RA, KCNAB2, LUC7L, LYRM4, MALSU1, MAPK8IP1, MED22, NECAB2, PEX2, PTCHD4, RAMP1, RBM23, SCN1A, SCRN1, SENP1, SHANK3, SMIM11, SULT4A1, TSPAN2, TTC34, USP9X, YAE1

Column: 41537_2024_439_MOESM2_ESM.xlsx-Supplementary_Data_File_S8-Unnamed_169
Genes (41): ABCD3, ADGRA3, ANP32D, APLNR, ARPC2, ATG101, ATOSA, BMPR1A, C10orf95, CAMKV, CAVIN2, CFAP20, DXO, ERO1A, FAM43A, HLA-B, IFITM3, IL22RA1, ITIH1, JPH4, LAMA3, LIMS1, LRCH1, LRRC24, LRRC4B, MAL, OPALIN, PAQR3, PIANP, PYCR3, RABGAP1, SERPINI1, SIMC1, SLC30A4, SLC6A1, SPOCK2, STARD9, TEX22, TIMP3, ZNF581, ZXDB

Column: 41537_2024_439_MOESM2_ESM.xlsx-Supplementary_Data_File_S8-Unnamed_170
Genes (39): ABCD1, ADORA2B, ALG5, ATG13, CA2, CA7, CADM3, CEP55, CGREF1, CMC4, DDX24, DNER, DUS2, EBNA1BP2, ERLIN2, ICAM2, IDS, KLRB1, LLGL1, LYNX1, MAP2K4, MESD, MFAP3L, MINDY1, MOBP, MTARC2, NSMF, OGFOD1, OTUD4, PARD3, PDLIM1, POLR2L, PRKAR1B, RIOK2, SCN4B, TPPP, U2SURP, ZNF229, ZSCAN9

Column: 41537_2024_439_MOESM2_ESM.xlsx-Supplementary_Data_File_S8-Unnamed_171
Genes (34): ADGRB1, CSNK2B, DNAJC8, ENC1, FAM234A, FARSB, GABRD, GNAO1, GPD1, ID4, JAG2, MAPK8IP2, MAPT, METRN, MKI67, NRN1, OR52M1, PEX19, PHYHIPL, PRELID2, PSMA5, PSMB5, REEP2, RIMS3, RLBP1, RNF40, SIMC1, ST8SIA5, SZT2, TM4SF1, TSPAN15, UBR2, VIRMA, ZNF501

Column: 41537_2024_439_MOESM2_ESM.xlsx-Supplementary_Data_File_S8-Unnamed_172
Genes (37): ABCD2, ADAM11, ADAMTS4, AGAP2, AGT, ARHGEF25, ATP1A3, ATP6V0A1, ATP6V1G2, C17orf100, CABYR, CALY, CD151, CD81, CELF4, COL9A3, CSNK1D, CYBC1, ESD, HLA-A, MCTS1, NAPRT, NCAPG, NUDT12, OLFM2, PLK1, PRSS53, PSMD2, RBFA, RMDN1, SEMA5A, SOX2, SYNGR3, TCL1A, TH, USP28, WDFY3

Column: 41537_2024_439_MOESM2_ESM.xlsx-Supplementary_Data_File_S8-Unnamed_173
Genes (35): ACSL1, ADCY6, AP5S1, ATP6V1B2, BEX5, CADM4, CCBE1, CLTA, CNIH2, COMT, DNAAF5, ECSCR, EYA4, FGF1, GRK2, LSR, MAP4K1, MCM3, MRPL28, NIP7, OPALIN, PAIP2B, PARD3, PCSK7, PPARA, QPRT, SLC12A5, SRR, STX1B, SYP, SYT17, TM6SF2, VSTM2L, WDR11, ZNF729
